Paper: PMC13583779
Source: Rummagene, which extracts columns of genes from supplementary tables. Genes are given as human symbols even where the study used another organism, and not in the table's order.

Column: jitc-14-9-s001.pdf-2-Genes_n
Genes (10): CCND1 CDKN2A FAT1 FGF19 FGF3 FGF4 NOTCH1 PIK3CA PTEN TP53
